Paper: PMC12092741 (part 8 of 8)
Gene lists read by software from the paper's tables and supplementary files (Rummagene). Names were converted to human gene symbols, whatever the organism studied; row order is not kept.

Column: 41467_2025_59333_MOESM28_ESM.xlsx-Supplementary_Data_26-Unnamed_2
Genes (2277): AACS, AAK1, AANAT, ABCA3, ABCA9, ABCB8, ABCC2, ABCF3, ABHD15, ABHD16B, ABO, ABT1, ABTB2, ABTB3, ACADS, ACAP1, ACAT1, ACBD3, ACBD6, ACKR5, ACOX2, ACSBG1, ACSBG2, ACSL1, ACSL5, ACTG1, ACTG2, ACTN3, ACTRT2, ADAM11, ADAM19, ADAM30, ADAM32, ADAMTS12, ADAMTS2, ADAMTS3, ADAMTS9, ADAP1, ADAR, ADAT1, ADCK2, ADCY3, ADCY4, ADCY9, ADGRA2, ADGRB1, ADGRD1, ADGRG5, ADGRG7, ADHFE1, ADIPOQ, ADIRF, ADORA2A, ADORA2B, AEBP1, AGMAT, AGO4, AHDC1, AHNAK, AIF1L, AIFM2, AIG1, AIM2, AIP, AIRIM, AK3, AKAP6, AKAP8L, AKNA, AKNAD1, ALDH1L1, ALDH2, ALG14, ALKAL2, ALOX12, ALOX5, ALPK3, ALX3, ALX4, AMOTL2, AMZ1, ANGPT1, ANGPT4, ANK1, ANKDD1A, ANKFN1, ANKH, ANKLE2, ANKRD11, ANKRD28, ANKRD33B, ANKRD39, ANKRD44, ANKRD46, ANKRD52, ANKRD6, ANKS1A, ANKS6, ANO4, ANO7, ANO8, ANP32B, ANTKMT, ANTXR1, ANTXR2, ANXA4, AOAH, AP2A2, APCDD1, APOBEC1, APOBR, APOC2, APOC3, AQP5, ARAP3, ARF5, ARG2, ARHGAP10, ARHGAP12, ARHGAP15, ARHGAP18, ARHGAP21, ARHGAP22, ARHGAP31, ARHGAP32, ARHGAP35, ARHGAP45, ARHGEF10, ARHGEF12, ARHGEF16, ARHGEF17, ARHGEF19, ARHGEF28, ARHGEF3, ARID3A, ARID5A, ARID5B, ARL2, ARL4C, ARL5C, ARL8A, ARMC2, ARMH1, ARNT2, ARPC1B, ARRDC5, AS3MT, ASAP1, ASB16, ASB2, ASCL2, ASGR1, ASIC2, ASPHD2, ASPRV1, ATG16L2, ATL3, ATN1, ATOH1, ATOH8, ATOX1, ATP10D, ATP13A4, ATP5MC2, ATP6V0A2, ATP6V0D1, ATP6V1B1, ATP8A2, ATP8B1, ATP8B3, ATP9A, AVIL, AXIN2, AZGP1, B3GLCT, B3GNT7, B4GALNT1, B4GALNT3, B4GALNT4, B4GALT2, BAG3, BAHCC1, BAHD1, BAIAP2L1, BAIAP2L2, BATF3, BAZ1B, BBS2, BBS5, BCAR3, BCAS1, BCAT1, BCL10, BCL2, BCL3, BCL6, BCL7B, BCL9, BEAN1, BEND6, BEST4, BFSP1, BGLAP, BHLHE40, BHLHE41, BICC1, BICDL2, BICRA, BIK, BIN2, BLK, BLTP2, BMAL2, BMP2, BMP6, BMPR1A, BNIP3, BOC, BORCS5, BRAF, BRME1, BRPF3, BTBD17, BTBD18, BTBD19, BTC, BTG2, BZW1, C10orf95, C12orf43, C19orf33, C1QA, C1R, C1RL, C1orf174, C1orf21, C1orf216, C20orf141, C2CD2, C2CD4A, C6orf132, C8orf58, CA3, CA6, CABLES1, CABP1, CACNA2D1, CACNA2D3, CACNA2D4, CACNB3, CALHM1, CALHM3, CALM1, CALM2, CAMSAP2, CAMTA1, CAND1, CAPG, CAPN10, CAPN14, CAPN5, CAPZB, CARD14, CARMIL1, CARMIL2, CARS2, CASR, CAVIN1, CAVIN2, CBLN4, CBR3, CBR4, CBX7, CCDC102A, CCDC116, CCDC12, CCDC126, CCDC136, CCDC149, CCDC154, CCDC170, CCDC25, CCDC40, CCDC47, CCDC57, CCDC6, CCDC63, CCDC85A, CCDC85B, CCDC85C, CCDC88B, CCDC88C, CCDC92, CCDC9B, CCL16, CCL19, CCL2, CCL22, CCL27, CCN2, CCNF, CCNO, CCR1, CCSER1, CCSER2, CD226, CD248, CD2AP, CD300A, CD300E, CD3E, CD48, CD5, CD6, CD81, CD84, CD86, CD9, CDA, CDC42BPB, CDC42BPG, CDC42EP2, CDC42EP3, CDH1, CDH2, CDH23, CDK19, CDK3, CDO1, CDS1, CDT1, CDYL2, CEACAM16, CEACAM4, CEACAM6, CEBPB, CEBPE, CELF5, CEP112, CEP41, CEP70, CERK, CERS4, CETP, CFAP157, CFAP20, CFAP20DC, CFAP251, CFAP45, CFAP77, CFAP92, CFAP97, CHAF1A, CHD1L, CHD5, CHD8, CHI3L1, CHMP4C, CHMP6, CHMP7, CHN2, CHRM1, CHRNA5, CHRNA6, CHRNB2, CHRNB4, CHST1, CHST11, CHST12, CHST13, CHST2, CHST3, CHSY3, CIB3, CIBAR2, CIITA, CILP, CIMIP6, CIT, CKB, CLASRP, CLCN1, CLCN6, CLDN15, CLEC3B, CLMN, CLN8, CLNK, CLPTM1, CLPTM1L, CLRN2, CMC1, CMIP, CMTM8, CMYA5, CNBD2, CNIH2, CNOT12, CNPPD1, CNPY3, CNTNAP1, COBL, COG1, COL1A1, COL23A1, COL24A1, COL26A1, COL4A1, COL4A2, COL5A1, COL8A2, COL9A2, COMTD1, COPRS, COPZ2, COQ8A, CORIN, CORO1C, CORO2B, COTL1, COX14, COX4I2, CP, CPE, CPEB3, CPEB4, CPLANE1, CPLANE2, CPM, CPN2, CPNE2, CPNE6, CPQ, CPSF4L, CPXM1, CRACDL, CREB3L2, CREG1, CRHBP, CRIM1, CRISPLD1, CRISPLD2, CRLF1, CROCC, CRTAC1, CRYBA1, CRYBA4, CRYGN, CSAD, CSF2, CSNK1G1, CSNK1G2, CSNK2A2, CSRNP1, CST9, CTDSP2, CTSG, CTSK, CTSZ, CUEDC1, CUL1, CUL3, CUX2, CXCL3, CXCL5, CXXC5, CYFIP1, CYGB, CYP1B1, CYP26B1, CYP26C1, CYP2W1, CYP4F22, CYRIA, CYSTM1, CYTH3, CYTH4, CYTL1, DAAM2, DAB2, DAB2IP, DACT3, DAGLA, DAP, DAPK2, DAW1, DCAF4L1, DCC, DCPS, DCTN2, DCTN6, DDIT4, DDX6, DEFB1, DEFB124, DENND2D, DENND3, DENND4B, DENND5A, DES, DEXI, DGKD, DGKE, DHRS3, DHX58, DHX8, DIP2B, DIP2C, DIPK1A, DIRAS3, DISP2, DKK4, DLC1, DLEU7, DLL4, DLX3, DMRTB1, DMTN, DNAAF5, DNAH10, DNAH6, DNAJC11, DNAJC3, DNAJC5, DNAJC5B, DNASE1L3, DOCK1, DOCK10, DOCK3, DOCK4, DOCK6, DOK2, DOK4, DOP1B, DPF3, DPY19L1, DRC1, DRC7, DSCAML1, DSG2, DST, DTX4, DUSP2, DUSP22, DUSP3, DUSP5, DUSP7, DYM, DYNC1LI2, DZIP3, EBF1, EBF3, ECE1, ECEL1, ECHDC2, EDARADD, EDEM1, EDN2, EEFSEC, EEIG1, EEPD1, EFCAB11, EFCAB8, EFCC1, EFHC1, EFNA5, EFNB2, EFR3B, EGF, EGLN3, EHD1, EHD4, EHF, EIF2S2, EIF3A, EIF3D, EIF4EBP2, EIF5A2, ELAPOR1, ELAVL1, ELK3, ELL2, ELL3, ELMO1, ELOVL2, ELOVL5, EMID1, EML5, EMP1, ENC1, ENGASE, ENO1, ENTPD7, EPAS1, EPHA2, EPHA4, EPHB3, EPN3, ERC2, ERF, ERGIC1, ERI1, ERI3, ERICH1, ERICH3, ERMP1, ERN1, ERO1B, ERRFI1, ESPNL, ESR1, ESRRA, ESYT3, ETF1, ETHE1, ETS1, ETS2, ETV6, EVA1A, EVA1B, EVPL, EXOC3L4, EXOSC7, EXT1, EZH1, F11, F11R, F12, F2RL3, F3, F5, FA2H, FAAH, FADD, FADS2, FAIM2, FAM107B, FAM110B, FAM114A1, FAM124A, FAM131C, FAM13A, FAM167A, FAM169A, FAM171A2, FAM171B, FAM174B, FAM180B, FAM187B, FAM193A, FAM194C, FAM219B, FAM227B, FAM234B, FAM43A, FAM43B, FAM53B, FAM8A1, FAM91A1, FARP2, FARS2, FAT3, FBLN5, FBN1, FBXL18, FBXL22, FBXL7, FBXO17, FBXO27, FCER1A, FCER2, FCHSD1, FCRL3, FDFT1, FER, FERMT1, FFAR3, FGD5, FGF10, FGF11, FGF12, FGF17, FGF2, FGF20, FGF9, FGFBP2, FGR, FHIP2B, FHOD3, FITM1, FLI1, FLII, FLRT2, FLT1, FLT3, FMNL1, FMNL2, FNDC1, FNDC3A, FNIP2, FOSL1, FOXI2, FOXK1, FOXK2, FOXL2NB, FOXN1, FOXO1, FOXP1, FRMD4A, FRRS1, FRS3, FRY, FSCN1, FSD1, FSIP1, FTH1, FTO, FXYD2, FZD5, G0S2, G2E3, GABBR2, GABRR2, GAK, GALK1, GALNS, GALNT10, GALNT13, GALNT15, GALNT2, GALNT6, GAREM2, GARIN2, GARIN5B, GAS2L2, GAS2L3, GATAD2B, GBGT1, GBP6, GCNT2, GDF10, GDF11, GDF7, GDPD5, GET4, GFRA3, GGA2, GGCT, GGT1, GIPR, GJA5, GJD3, GLB1L2, GLI2, GLI3, GLI4, GLIS1, GLIS3, GLS, GLS2, GLTP, GLTPD2, GMDS, GMPR, GNA12, GNA15, GNAI1, GNAQ, GNG12, GNG2, GNG8, GNMT, GNPDA1, GNPTAB, GNPTG, GOLGA3, GOLIM4, GP1BA, GP5, GPC1, GPC6, GPD1L, GPR137B, GPR157, GPR161, GPR19, GPR20, GPR37, GPR37L1, GPR65, GPR68, GPRC5C, GPX3, GPX7, GRAMD2A, GRAMD4, GRB10, GRID1, GRID2, GRID2IP, GRIK4, GRIK5, GRIN2D, GRK5, GRM4, GSAP, GSTA4, GSTO2, GTPBP1, GUCY1B1, GUCY2D, GULP1, GZMB, H2BC5, H3-3B, H4C6, H6PD, HAAO, HABP2, HACL2, HADH, HAL, HAPLN3, HAPLN4, HAPSTR1, HAUS6, HAVCR2, HCN3, HDAC2, HDAC3, HDAC4, HEATR3, HECTD3, HECTD4, HEG1, HELZ, HERC1, HIBADH, HIC1, HIGD1C, HIP1, HIVEP2, HK2, HK3, HLCS, HMGN4, HMHB1, HNRNPUL1, HOXA10, HOXA3, HOXA4, HOXA6, HOXA7, HOXA9, HOXB2, HOXB3, HOXB4, HOXB7, HOXD9, HPCAL4, HPDL, HPS6, HRC, HRCT1, HS3ST3B1, HS6ST1, HSBP1, HSCB, HSD11B2, HSD17B2, HSD17B4, HSPB6, HSPG2, HTRA1, HTT, IBA57, ICAM3, ICAM5, ICMT, ID3, IDNK, IDO2, IER5, IFFO2, IFNAR1, IFNGR2, IFT140, IGDCC3, IGF1R, IGF2BP3, IGF2R, IGFBP4, IGFBP6, IGHMBP2, IGSF9B, IKZF1, IL10RB, IL16, IL17D, IL19, IL1A, IL1B, IL1R1, IL27, IL2RA, IL2RB, IL36R, IL40, IL7, ILDR1, ILDR2, ILKAP, INIP, INO80, INPP5A, INTS15, IPO13, IPO9, IQGAP2, IQSEC1, IRAK2, IRF1, IRF2BPL, IRF8, IRS1, IRS2, ISCA1, ISG20, ISG20L2, ITGA2B, ITGA9, ITGAE, ITGAX, ITGB5, ITGB7, ITLN1, ITM2B, ITPKA, ITPKB, ITPKC, ITPR2, ITPR3, ITPRIP, IVL, JAK1, JAM3, JAML, JARID2, JAZF1, JCAD, JMJD1C, JMY, JOSD2, KANK2, KANK4, KAT6B, KBTBD11, KCNA10, KCNA3, KCNA4, KCNA5, KCNAB3, KCNE1, KCNG4, KCNH3, KCNK15, KCNN1, KCNN4, KCNS1, KCTD12, KCTD14, KCTD9, KDM1B, KDM4B, KDM4C, KEL, KIAA0513, KIAA0930, KIAA1614, KIF12, KIF19, KIF1B, KIF21A, KIF26B, KIF3C, KIF6, KL, KLF1, KLF11, KLF13, KLF14, KLF16, KLF3, KLF7, KLF9, KLHDC7B, KLHDC8A, KLHDC8B, KLHL18, KLHL21, KLHL25, KLHL26, KLHL3, KLHL30, KLHL6, KLRG1, KLRK1, KMT5A, KRT1, KRT8, KRT85, KRTAP5-9, KRTDAP, KSR1, KY, LAG3, LAPTM4B, LAPTM5, LARGE2, LARS2, LASP1, LATS2, LCT, LCTL, LDLRAD1, LDLRAD2, LDLRAD3, LECT2, LEFTY1, LFNG, LGALS2, LGALS4, LGI1, LGI2, LGI3, LHFPL2, LHFPL3, LHX8, LIAT1, LIF, LILRA1, LIMD1, LIMD2, LIME1, LINGO3, LMAN1, LMBRD1, LMNTD1, LMO4, LMO7, LMTK3, LMX1B, LNX1, LOC728743, LONP1, LONP2, LOXL1, LOXL2, LOXL3, LOXL4, LPAR3, LPCAT1, LPIN1, LPIN2, LPIN3, LPP, LRATD2, LRIG1, LRMDA, LRP1, LRP11, LRP3, LRP5, LRP6, LRPAP1, LRRC1, LRRC2, LRRC4C, LRRC56, LRRC59, LRRC8B, LRRC8E, LRRFIP1, LRRK1, LRRN4, LSAMP, LSM4, LSM7, LTBP1, LTBR, LTC4S, LYPD6, LYPD6B, LYSMD4, LZTS2, M1AP, MACF1, MACIR, MACROD1, MACROH2A1, MAGI2, MALL, MAML2, MAML3, MAN1C1, MAN2A2, MAP1S, MAP2K1, MAP2K3, MAP2K6, MAP2K7, MAP3K1, MAP3K13, MAP3K14, MAP3K5, MAP3K6, MAP3K8, MAP6D1, MAP7, MAPK13, MAPRE2, MAST1, MAST2, MAST3, MBLAC1, MBTPS1, MCF2L, MCM2, MCOLN2, MCPH1, MCTP1, MDN1, MEAF6, MECOM, MED12L, MED20, MEDAG, MEF2D, MEGF11, MEIS1, MEPCE, MERTK, MESD, METAP1D, METTL24, METTL8, MEX3A, MFSD2B, MFSD6, MGARP, MGAT5, MGAT5B, MGMT, MICAL2, MICOS10, MIDEAS, MIEF1, MLLT1, MLLT6, MLNR, MMACHC, MMP11, MMP13, MMP14, MMP15, MMP28, MMS19, MORN3, MOSMO, MPDZ, MPG, MPHOSPH9, MPP7, MPPE1, MRC2, MRGPRD, MRM3, MRO, MRPL16, MRPL23, MRPS27, MRTFA, MSH2, MSRB2, MSX1, MT2A, MTCH1, MTCH2, MTCL2, MTCL3, MTF1, MTFMT, MTHFD1L, MTSS1, MTSS2, MTURN, MUC5B, MUC6, MVB12B, MX1, MXD4, MYCT1, MYEOV, MYH10, MYH15, MYH6, MYH7B, MYL10, MYL6B, MYLK2, MYLK4, MYMK, MYO16, MYO1A, MYO1C, MYO1H, MYO3A, MYO6, MYOM2, MYPOP, MYT1L, NAB1, NAB2, NABP2, NACAD, NACC1, NADSYN1, NALCN, NAP1L4, NAV1, NBAS, NBEA, NCAM2, NCAPD2, NCK1, NDFIP1, NDST1, NDUFA11, NDUFAF6, NDUFB8, NDUFC1, NDUFC2, NDUFS5, NEDD9, NEK7, NES, NEURL1, NEURL1B, NEURL3, NEXN, NFATC2, NFE2L3, NFIL3, NFIX, NFKBIA, NFKBIZ, NGB, NGF, NHERF1, NID1, NID2, NINJ1, NINJ2, NINL, NIPAL3, NIPAL4, NIT2, NKG7, NKX2-3, NLGN2, NLRC3, NLRP6, NMNAT3, NOD1, NOD2, NOL12, NOL3, NOP14, NOS3, NOTCH1, NOTCH3, NOX3, NPAT, NPBWR2, NPEPL1, NPHP4, NPHS2, NPTXR, NQO2, NR2F1, NR2F6, NRL, NSMCE1, NSMCE2, NT5C, NT5DC3, NT5E, NT5M, NTAN1, NTF3, NTN1, NTS, NUB1, NUDCD3, NUDT17, NUDT18, NUDT8, NUMA1, NUP210, NUP93, NXN, NXPH3, OAF, OBSCN, OCLN, OGFOD2, OLFM2, OLFML2A, OLFML3, OR13A1, OR2B6, OR6S1, OR9Q1, ORAI1, OSBPL6, OTOP3, OTUB2, OTX2, OXCT1, OXER1, OXT, P2RX3, P2RX7, P3H4, P4HB, PACS1, PACSIN1, PADI2, PAG1, PANX1, PAQR3, PAQR7, PARD3, PARP12, PARP16, PASK, PATJ, PATL1, PBX1, PCBD2, PCDH12, PCED1B, PCIF1, PCNX2, PCSK2, PCSK5, PCYOX1L, PCYT1A, PDE11A, PDE1B, PDE1C, PDE3A, PDE4DIP, PDGFRB, PDGFRL, PDIA6, PDLIM1, PDS5B, PDXK, PDXP, PDZD2, PDZK1IP1, PDZRN3, PDZRN4, PEA15, PEBP4, PELI2, PELP1, PEX14, PFKFB3, PFKFB4, PFKP, PGAP3, PGAP4, PGF, PGLYRP2, PGS1, PHACTR1, PHC1, PHETA2, PHF13, PHF19, PHIP, PHLDA3, PHLDB3, PHLPP1, PHOX2B, PHYKPL, PI16, PIGL, PIGR, PIGS, PIK3C2B, PIK3CD, PIK3R2, PIK3R5, PIK3R6, PINK1, PIP4K2A, PIP4K2B, PIP5K1B, PIP5KL1, PITPNA, PITPNM2, PIWIL3, PKD1L1, PKD2L2, PKIB, PKNOX2, PLA2G1B, PLAAT4, PLBD1, PLCD3, PLCH1, PLCL2, PLD2, PLD6, PLEKHA6, PLEKHA7, PLEKHG1, PLEKHG2, PLEKHM2, PLEKHO2, PLIN4, PLIN5, PLK3, PLOD1, PLVAP, PLXNA2, PLXNA4, PLXNC1, PMM1, PNLIPRP2, PNMA8B, PNMT, PNRC1, PODXL2, POGLUT3, POLE, POLR1E, POLR2C, POM121L12, POMGNT2, POMT2, POR, POU2F1, POU2F3, PPARGC1B, PPFIBP2, PPL, PPM1F, PPM1H, PPP1R13B, PPP1R14A, PPP1R16B, PPP1R3G, PPP1R9B, PPP3R1, PPP6R2, PPTC7, PRCD, PRDM11, PRDM2, PRDM5, PREX1, PRICKLE1, PRICKLE2, PRKAR2B, PRKCA, PRKCH, PRKCZ, PRKG2, PRKRIP1, PRMT2IP, PRODH, PROKR1, PRORP, PRPH, PRPH2, PRR15, PRR29, PRR35, PRR5L, PRRC2B, PRSS12, PRSS22, PRSS23, PRTFDC1, PRXL2A, PSCA, PTCRA, PTDSS1, PTGDR, PTGDR2, PTGER1, PTGER2, PTGER4, PTGFRN, PTGIR, PTH1R, PTMS, PTPRA, PTPRCAP, PTPRE, PTTG1IP, PTX4, PXDN, PXK, PYROXD2, PYY, QPCT, QRICH2, QSOX2, QTRT1, RAB11FIP4, RAB15, RAB17, RAB20, RAB27B, RAB36, RAB37, RAB40C, RAB6B, RAB7A, RAB8B, RAC2, RAD51B, RAD52, RADIL, RAET1G, RAI1, RALA, RALB, RALGDS, RALGPS2, RAMP3, RAPGEF2, RARG, RARRES2, RASA2, RASAL2, RASD1, RASGEF1A, RASGEF1C, RASSF2, RASSF4, RASSF9, RBBP5, RBKS, RBM20, RBM33, RBP5, RBPJL, RBPMS2, RCAN2, RCBTB1, RCBTB2, RCN1, RCSD1, RDH5, RDX, REEP4, REM2, REP15, RETREG1, RFLNA, RFTN1, RFX8, RGS10, RGS14, RGS17, RGS6, RHAG, RHBDL3, RHOD, RHOU, RIBC2, RILPL2, RIN1, RIN2, RIN3, RINL, RIPOR1, RIPOR2, RIPOR3, RNASE10, RNASE2, RNF130, RNF144A, RNF144B, RNF145, RNF166, RNF169, RNF175, RNF2, RNF215, RNF217, RNF220, RNF44, ROBO3, ROBO4, ROGDI, ROR2, RORA, RORC, RP1L1, RPL3L, RPN1, RPRD2, RPS19BP1, RPS6KA1, RPS6KA2, RPS6KB2, RPS6KL1, RPS9, RRAGA, RRAGD, RRM2, RRM2B, RSBN1L, RSPH1, RSPH9, RSPO3, RTN4RL1, RTP3, RUFY4, RUNX3, RUVBL1, RXFP4, RXRA, RYBP, S100A10, S100A5, S100A6, S100A8, S100A9, S100B, S100P, S1PR1, SAC3D1, SACK1D, SACK1E, SAFB, SAG, SAMD14, SAP30BP, SART3, SATB1, SBK1, SCAP, SCARB2, SCFD2, SCGN, SCHIP1, SCIMP, SCMH1, SCN7A, SCNN1A, SCRG1, SCUBE3, SDC3, SDE2, SDK2, SEC16B, SEC22B, SEC31B, SELENOM, SEMA3F, SEMA3G, SEMA4C, SEMA4F, SEMA5B, SEMG1, SEPHS1, SERGEF, SERINC5, SERPINB13, SERPINB9, SERPINF1, SERPINH1, SERTAD2, SESN1, SESN2, SETD1B, SETD7, SFN, SFSWAP, SFT2D3, SFXN1, SFXN4, SGMS1, SGMS2, SH2B2, SH2D3C, SH2D6, SH2D7, SH3BP1, SH3BP4, SH3BP5, SH3BP5L, SH3PXD2A, SH3PXD2B, SH3RF2, SH3RF3, SH3TC2, SHANK2, SHB, SHBG, SHC4, SHD, SHE, SHF, SHFL, SHKBP1, SHROOM3, SIDT2, SIK3, SIM1, SIPA1L1, SIX5, SKAP2, SKI, SKIDA1, SLC12A7, SLC12A8, SLC13A4, SLC15A1, SLC15A4, SLC16A11, SLC16A5, SLC16A7, SLC16A8, SLC18A2, SLC19A1, SLC19A2, SLC1A2, SLC1A6, SLC22A11, SLC22A15, SLC22A5, SLC24A3, SLC25A10, SLC25A18, SLC25A29, SLC25A30, SLC25A38, SLC25A40, SLC26A8, SLC27A3, SLC2A1, SLC2A5, SLC35D1, SLC35F3, SLC35F6, SLC36A1, SLC37A1, SLC38A11, SLC38A12, SLC38A6, SLC38A8, SLC38A9, SLC39A14, SLC40A1, SLC41A1, SLC41A2, SLC43A1, SLC43A2, SLC45A3, SLC45A4, SLC47A1, SLC4A11, SLC51A, SLC51B, SLC5A11, SLC60A1, SLC67A2, SLC6A11, SLC6A2, SLC7A1, SLC7A7, SLC9A1, SLC9B2, SLCO2A1, SLF1, SLX4, SMAD3, SMAD7, SMAP2, SMARCA5, SMCO2, SMCO4, SMCR8, SMIM3, SMO, SMPD3, SMUG1, SMYD1, SMYD2, SMYD3, SMYD4, SMYD5, SNAP47, SND1, SNED1, SNN, SNORC, SNPH, SNRNP200, SNRPE, SNTB1, SNTB2, SNX27, SNX29, SNX30, SNX4, SNX8, SNX9, SOAT2, SOCS3, SOD3, SORCS2, SORL1, SORT1, SOSTDC1, SOX13, SOX15, SOX18, SOX5, SOX7, SP140L, SP4, SP6, SP7, SP9, SPATA20, SPATS2, SPDEF, SPEF2, SPEG, SPIDR, SPIN1, SPMIP4, SPNS2, SPON1, SPPL2A, SPPL3, SPR, SPRED2, SPSB1, SPTB, SPTBN1, SPTBN5, SPTLC2, SPTY2D1, SRD5A3, SRF, SRL, SRPK2, SRRM3, SRSF12, SSBP2, SSC4D, SSR1, SST, SSTR1, ST3GAL4, ST3GAL5, ST6GALNAC1, ST6GALNAC2, ST6GALNAC6, ST8SIA1, ST8SIA5, STAMBPL1, STARD10, STAT5B, STIMATE, STK24, STK25, STK3, STK32B, STK38L, STK39, STK40, STMN3, STOML1, STOX2, STX7, STXBP6, SUFU, SUGCT, SULT6B1, SUMO3, SUSD1, SUSD6, SVIL, SYCE1L, SYDE2, SYNE3, SYNGR3, SYNJ2, SYNPO2L, SYPL1, SYT6, SYT7, SYTL1, SYTL3, TACC1, TACC3, TAF8, TAFA5, TAL1, TAMALIN, TASP1, TBATA, TBC1D1, TBC1D16, TBC1D4, TBC1D9, TBCB, TBK1, TBKBP1, TBL1XR1, TBX10, TBX2, TCAP, TCEA2, TCEA3, TCEANC2, TCF15, TCF7, TCIRG1, TDRP, TEAD3, TECPR2, TEK, TEKT5, TEKTL1, TENM4, TENT4A, TENT5B, TENT5C, TERF2, TEX12, TEX30, TFAP2B, TFAP2E, TG, TGFBR3, THAP2, THAP3, THSD7A, TIE1, TIGD2, TIMP2, TINAGL1, TIPARP, TK2, TLDC2, TM4SF19, TM4SF4, TM4SF5, TM7SF2, TMC8, TMCC2, TMCO6, TMED3, TMEM102, TMEM120B, TMEM131, TMEM132D, TMEM132E, TMEM14A, TMEM151B, TMEM163, TMEM167B, TMEM17, TMEM190, TMEM200B, TMEM217, TMEM220, TMEM229B, TMEM243, TMEM256, TMEM273, TMEM33, TMEM39A, TMEM40, TMEM53, TMEM63A, TMEM63B, TMEM63C, TMEM86A, TMEM88, TMEM9B, TMPRSS13, TMT1A, TMTC1, TMX1, TNFAIP8, TNFRSF10A, TNFRSF10C, TNFRSF1A, TNFRSF1B, TNFRSF8, TNFSF10, TNFSF4, TNIP1, TNK1, TNN, TNNC2, TNR, TNRC18, TNS1, TNS3, TOGARAM2, TOM1L1, TOP1, TOP1MT, TOX, TP53INP2, TP53RK, TP73, TPBG, TPCN2, TPM4, TPRA1, TPRG1, TPRG1L, TRABD, TRADD, TRAF1, TRAF3IP3, TRAF4, TRAK1, TRAK2, TRAM2, TRANK1, TRAP1, TRAT1, TREM1, TRERF1, TRH, TRHR, TRIB1, TRIL, TRIM15, TRIM29, TRIM56, TRIM59, TRIM71, TRIO, TRIP6, TRMT11, TROAP, TRPM6, TRPS1, TRRAP, TSC22D1, TSC22D4, TSKU, TSNARE1, TSPAN1, TSPAN11, TSPAN15, TSPAN18, TSPAN2, TSPAN32, TSPAN33, TTBK1, TTBK2, TTC22, TTC24, TTC33, TTC38, TTC39C, TTC7A, TTC7B, TTC9, TTLL11, TTLL5, TTLL7, TTR, TTYH3, TUBA1C, TUBB1, TULP1, TXLNA, TXLNB, TXNDC8, TXNRD1, TXNRD2, UBAC1, UBALD1, UBASH3B, UBC, UBE2E2, UBE2F, UBE2O, UBE2Q1, UBR4, UGCG, UIMC1, ULBP1, ULBP3, ULK3, UNC13D, UNC5B, UNC79, UNK, UNKL, UQCC4, UROD, UROS, USB1, USHBP1, USP10, USP2, USP22, USP24, USP30, USP34, USP35, USP44, USP47, USP48, USP7, UST, UTP25, UTP4, UVSSA, UXS1, VAC14, VAMP2, VAMP5, VANGL1, VANGL2, VAT1, VEGFC, VIT, VKORC1L1, VMP1, VOPP1, VPREB1, VPS18, VPS37B, VPS37C, VPS53, VSIG10L, VSIG2, VSTM1, VWA2, VWC2, VWF, VXN, WASHC4, WBP1L, WDFY1, WDR19, WDR20, WDR33, WDR37, WDR38, WDR70, WDR77, WDR86, WDR88, WDR90, WFDC1, WFIKKN2, WIPI1, WLS, WNK1, WNK2, WNK4, WNT11, WNT2B, WNT4, WNT5A, WNT5B, WNT6, WNT7B, WSCD2, XKR5, XKR6, XPO1, XRRA1, XXYLT1, XYLB, XYLT1, XYLT2, YAF2, YJEFN3, YPEL2, YPEL4, YWHAG, YWHAQ, ZAP70, ZBED3, ZBTB20, ZBTB42, ZBTB46, ZBTB47, ZBTB7B, ZC3H11A, ZC3H12A, ZC3H12C, ZC3H12D, ZC3H3, ZC3H4, ZC3HAV1L, ZCCHC14, ZCCHC24, ZCWPW1, ZDHHC17, ZDHHC2, ZFHX3, ZFPM1, ZFPM2, ZFR2, ZFTA, ZFYVE21, ZFYVE28, ZGLP1, ZHX2, ZMIZ1, ZNF19, ZNF202, ZNF251, ZNF337, ZNF366, ZNF385D, ZNF395, ZNF423, ZNF425, ZNF487, ZNF496, ZNF518B, ZNF528, ZNF532, ZNF575, ZNF598, ZNF608, ZNF609, ZNF618, ZNF664, ZNF7, ZNF710, ZNF76, ZNF783, ZNF786, ZNF787, ZNF791, ZNF792, ZNF800, ZNF827, ZNF831, ZNF844, ZNF853, ZNFX1, ZNHIT1, ZNRF1, ZSCAN20, ZSCAN25, ZSWIM6, ZYG11A, ZYG11B, ZZEF1

Column: 41467_2025_59333_MOESM30_ESM.xlsx-Supplementary_Table_28-Unnamed_14
Genes (70): ADAMTSL4, ANKH, ARHGEF17, ARVCF, B3GLCT, BCL7A, BICD2, BIK, BORCS7, C1QTNF4, CCZ1B, CDKN1C, CEBPZ, CHRNB1, CNIH4, CTC1, CTSB, DDI2, DSTN, DUSP3, ECHDC1, EPHB4, EYA3, FBXO42, GFPT1, GHRL, GIT1, GNA12, GPER1, HES6, HIP1R, HOXB4, HP, HS6ST1, ICAM4, IRS1, ITGB7, JMJD7, MAML3, MAP1LC3B, MAPKAPK3, MCM6, MPV17L2, MRPL23, MRPS21, NKX6-3, NSG2, NT5M, PGAP3, PINLYP, POLM, RCCD1, RP1L1, RPL8, RPTOR, SCO2, SEMA7A, SLC75A1, SPEG, SPPL3, SULT1A1, TBKBP1, TMEM258, TMT1A, TRAF3IP3, UFSP1, VPS53, WFDC3, ZC3H12C, ZNF641
